Paper: PMC4235198
Gene lists read by software from the paper's tables and supplementary files (Rummagene). Names were converted to human gene symbols, whatever the organism studied; row order is not kept.

Column: 1479-5876-11-299-S1.xls-Table_S7-Unnamed_1
Caption: A typical MALDI-ToF mass spectrum registered in the 800–**1**  Additional file 1Specific description of registered serum components  Click here for file
Genes (20): APOA1 APOA2 APOC1 APOC2 APOC3 CCL13 CHGB DEFA1 DEFB1 HAMP ITIH4 ITM2B MRS2 PPBP PSAP SAA1 SCN2A SERPINA3 SLC25A6 VGF
